Paper: PMC13661505
Source: Rummagene, which extracts columns of genes from supplementary tables. Genes are given as human symbols even where the study used another organism, and not in the table's order.

Column: SupplementaryFile1.docx-5-Gene_1
Genes (9): KRAS, JAK2, CBL, FLT3, ASXL2, NRAS, KIT, ASXL1, CSF3R

Column: SupplementaryFile1.docx-5-Gene_2
Genes (9): TET2, NRAS, CSF3R, KRAS, CBL, ASXL1, FLT3, ASXL2, JAK2
